Gene lists read by software from the paper's tables and supplementary files (Rummagene). Names were converted to human gene symbols, whatever the organism studied; row order is not kept.

Genes (8): HSPA1A, MMP10, SESN2, STC2, TFPI, TGOLN2, TOMM6, TXNIP
Column: JCLA-34-e23312.nxml--Gene_ID
Caption: they were differentially expressed (fold change ≥ 2.0 or ≤0.5; P < .05) between A5**4**  Top 10 upregulated and downregulated mRNAs related to UCA1CPDAC007192.1TGOLN2LGR4TFPICYP1B1TOMM6HLA‐DMBSLC35F6TOP2ATXNIPSESN2STC2HSPA1AMMP10CHAC1DNAJB1AC004922.1ATF3GABARAPL1

Genes (17): ATF3, CHAC1, CPD, CYP1B1, DNAJB1, GABARAPL1, HSPA1A, LGR4, MMP10, SESN2, SLC35F6, STC2, TFPI, TGOLN2, TOMM6, TOP2A, TXNIP
Column: JCLA-34-e23312.nxml--Gene_Name

Paper: PMC7439354
